Paper: PMC5760011
Source: Rummagene, which extracts columns of genes from supplementary tables. Genes are given as human symbols even where the study used another organism, and not in the table's order.

Column: pbio.2003703.s001.xlsx-Functional_SNPs-Unnamed_4
Caption: Allelic states at phenotypically relevant SNPs (see also S8 Text).(XLSX)  Click here for additional data file
Genes (50): SLC24A5, KCNJ11, NAT2, ADAMTS9, ABCC1, SLC45A2, SLC30A8, NOTCH2, CDKAL1, ABO, VEGFA, GRID1, CYP3A5, CYP3A4, OCA2, TYR, SLC25A5, HERC2, ATXN2, EXOC2, DCD, LCT, PPARG, TYRP1, JAZF1, HHEX, WFS1, TAS2R38, ASIP, SLC22A4, THADA, KITLG, FOXL2, ALDH2, BCL11A, TCF7L2, IRF4, EDAR, SLC24A4, INS, AGT, NADSYN1, IGF2BP2, FOXP2, PREP, HFE, TCHH, MC1R, LNX1, PAX3
